Gene lists read by software from the paper's tables and supplementary files (Rummagene). Names were converted to human gene symbols, whatever the organism studied; row order is not kept.

Genes (22): AFF3, AKT3, ASXL2, CNTNAP2, DDR2, DNMT3A, ESR1, FOXR1, GATA3, KDR, LYL1, MITF, NKX2-1, PREX2, PRKD1, PWWP2A, RUNX1T1, TBX3, TP63, TSC1, ZEB1, ZNF479
Column: main.nxml-Table_5-Gene

Paper: PMC11026976
